Paper: PMC8289065
Gene lists read by software from the paper's tables and supplementary files (Rummagene). Names were converted to human gene symbols, whatever the organism studied; row order is not kept.

Column: pone.0254956.s002.docx-4-S36
Caption: chronic disease were otherwise searched. The search strategies for each database are presented in **S1 Table**  Search strategies for each database.(DOCX)  Click here for additional data file
Genes (19): RPS27 RPS23 RPS24 RPS19 RPS20 RPS21 RPS17 RPS18 RPS5 RPS15 RPS26 RPS28 RPS25 PSMD1 RPS16 RPS13 RPS29 HTR1E FAU
